Source: Rummagene, which extracts columns of genes from supplementary tables. Genes are given as human symbols even where the study used another organism, and not in the table's order.

Genes (19): NKX2-1 PROX1 MCM2 PAX6 OLIG2 FOXJ1 RBFOX3 VIP LHX6 NPY SST SP8 SOX2 TBR1 DLX2 LAMP5 HOPX GFAP SCGN
Column: 41586_2023_6981_MOESM5_ESM.xlsx-Primary_Antibodies-Antigen

Genes (790): DBNL MED24 ANO4 CLASP1 ATRX ZNF740 CDKL3 BICRAL EMID1 HADHA KIF21B TULP3 SLC37A3 EXOSC6 MAFG CHMP2B HSPBP1 NTAN1 TOB1 LSM5 YLPM1 DCC PTPRF RAC1 CFAP263 CHODL TMEM70 ATP6V1E2 NT5C3A MT-ND3 GPR75 POLR2L FRMD6 DNAAF10 DHDDS XPO7 ZNF682 SEC14L2 THSD7A DACH2 SYT6 HMOX2 CRY2 NFE2L1 ZNF484 IKZF5 SNCAIP IFT57 TIAL1 MKRN3 SLC1A3 MCFD2 NDRG4 MPPED1 XIAP JAKMIP3 BRWD3 PTGER3 STYX SRP9 ERP44 ERP29 PDGFRA ABAT ENTREP1 RIMBP2 BDH1 CRNKL1 CDC50A ZNF282 RAB11B APIP XRN1 PPP1R15A DPY19L2 PRDM11 ME3 ZNF331 GTF3C6 RASGEF1B TAGLN3 DPY19L1 LGI2 FIGNL1 FBXO36 GPS2 DHRS13 TIAM1 SMAD5 RBM25 KLHL5 ARFGEF1 ZNF350 TMEM131L HUNK NT5C ATP7A BTRC UBA5 SGF29 IL1RAPL1 TLN2 MFN2 SLC6A15 METTL14 CCDC200 FYN NEK1 LRRC8B DCUN1D4 NPY ITPR2 DPYSL5 CRYBG3 DOCK11 ARL6IP5 TRDN ESRRA OSBPL3 UQCC2 ST7L BRD1 DEPDC4 SMARCD1 KIZ PC MID1 PCF11 DDX3Y NEK4 VOPP1 TENM3 AOPEP WIPF1 MMP17 HADH CDH7 NRSN1 ATPAF2 ASTN2 GNPAT PTK2B SYN1 USP9Y ELF1 NDUFA13 PFKFB3 RAB3C NEK3 HDAC9 NUP214 EDA SLC25A37 RAB27B XYLT2 NRDC UBASH3B PSMD2 GLRA3 NCEH1 PSTK IMMP1L RRAGC METRN ADAMTSL3 CDK11A MTBP CHRNA2 STRN MAP1A SAMD5 CBLN2 DACH1 ST8SIA1 ARHGAP33 TMEFF2 CHRNB2 RGS20 NEK7 RNF150 OLIG1 PAWR SRPK1 SYNJ1 CERS5 ZNF432 ZNF148 CTTNBP2 METTL2B LYST SLC9A1 WSCD1 DNAH11 NFRKB DDX10 BORCS8 PKP4 RTRAF NUDC GDE1 PEX5L ELOVL4 CYGB EYA2 KCNG1 CHPT1 CDC42EP3 OSTN TNC SSBP4 HBA1 TADA2A RBM22 TENM2 ZFP37 PSMA1 RPS12 SFI1 RNPC3 ZFAND6 NLGN4X TPRG1L CSMD3 ZNF862 SNPH ILDR2 AHDC1 KLF7 SELENOS HDHD3 KCNC4 ALDH8A1 CDH20 TATDN2 CHPF SHROOM3 PDZD4 ZNF571 EIF2B4 OSBPL8 DCLK2 BCL2L14 ATP6AP2 MAPRE3 KCNA3 GIT2 MT-ATP6 C11orf87 ABCE1 PPIG CYP20A1 B3GALNT2 SLC47A1 CNNM1 PARK7 LIPI SLC24A5 ZNF181 PAMR1 SSR3 BCL2L1 ABHD8 DGKB ING5 TIMM44 TMEM272 NUP50 RBM28 POLR1B ATIC TMEM271 BRINP3 SPOCK3 APPL1 CSRP1 DAB2IP TMEM255A RASGRP3 FHIT ESYT2 CDK18 DDX24 CUEDC1 SPOCK1 EIF2S2 PLCH1 SHOC1 PNMA3 SYCE1 CFAP20 DIAPH3 RAB3B P2RY14 SACS NEFM MCMDC2 TMEM44 ZSWIM8 SLC22A23 CACNG3 PLCB1 LMO7 B4GALNT4 PHF2 RBM11 ZNF234 PTGDS TMBIM4 DDIT4 ABCA12 FAM171A1 ECT2L FAM89A ETF1 SPDYE3 NFKB1 MGAT4B PTGR1 NXPH1 KCNQ5 FAM117B CAMK2G ATP8A1 FLRT1 PRKCB IQSEC1 TSPAN13 SLC1A6 TBC1D16 CLTC TLE4 RALA CNTN3 CLMP NCBP1 YTHDC1 CD247 LRP12 MAPK10 EAF1 FAF2 DFFA REXO2 MLXIP SNAPC3 CADM4 TSHZ2 LPAR1 IFFO1 MT-CO2 CIC NRCAM PROSER1 KLC4 GPI MTMR9 APLP1 CARD8 TTC9 CXCL14 MRPL30 ZFHX3 CNNM4 POLDIP3 PMP2 TRIM71 SNX3 TPM3 TRIM27 LANCL3 CKAP5 LHFPL3 ABI1 RFX3 SPATA13 MRPL45 ZNF223 SLC26A5 AP1S3 CAMK1D SLCO4C1 TTC9C PLGRKT HNRNPH1 WSB2 PHACTR2 AMOTL2 TRAP1 RAP1A RPL13 MERTK ZNF133 CLYBL YWHAZ MT-ND2 PARP2 IL7 RPL29 HERPUD2 RPL7L1 MAML3 RAB30 CKMT1B PTGFR MED27 NHSL1 CAMSAP3 WDR6 ARHGAP20 OGN MPHOSPH8 ADK FLT3 CRACD KLHL1 TLL1 DGKH MEPE LRP8 M6PR PFKP FBXL13 TTC3 SLC12A8 ENDOV NKTR IL6ST RUNX2 CENATAC CENPP EPHB1 CECR2 KYAT1 INPP5B SFRP1 IL1RAP VSTM5 DYRK1A CLIP2 ZPR1 PSMD14 MNAT1 YAF2 MYO10 AP4B1 KCNJ9 SLC35E2B TMEM260 SEMA4D SCML2 UQCRC2 YME1L1 RND3 CCDC57 MOV10 MXI1 STK25 MTFR1L PDCD2 RPS4X ZFP1 TET3 PTPRB RPS14 PLEKHA8 HIP1R COL24A1 SLAIN2 ABHD18 INSIG2 KIAA1217 RARS1 USP6NL ECI2 CGREF1 RASGEF1A NUFIP2 XKR4 CEMIP TMSB15A TMEM231 CALY BCAN DNAH10 PDZRN4 CSNK1G3 SULF1 GCSH NGEF TIMP3 RBM10 BHLHE41 ADGRG6 RPS21 CABYR TCF7L2 FAM135B BCAS1 RNF19A MRPS11 FBXO32 C1orf159 PTK2 ZNF454 PDE10A SHANK2 EEF1A1 LRRN2 EEF1D PITPNM1 KLHL2 RAB4B LDLR ZNF92 CFAP91 PDE5A RYR2 HPCAL1 MBP IDNK SDHC RNF152 RPL13A KIAA0825 UBE2S EFCAB5 ARHGEF26 CNPY3 AR SARAF GGCX SFSWAP APOE PRPF3 GSG1L PRKG2 RPS3 CCDC144A WDPCP MGLL ABCC10 ARID3B CDS1 VAMP7 TRIM4 DDX1 SLC17A8 ATP1A2 ADGRG1 CFAP46 MYNN ULK4 PARN HDLBP DACT3 DNAJB6 ATRNL1 ST3GAL3 AASS FRAS1 GLMN PKD2 LPCAT2 FLYWCH2 TNRC6C DUSP18 BMP7 POLR2B PIAS1 FCHO2 PDE7A SMOC1 ZNF430 AGAP9 KIAA0513 MCEE VPS9D1 MT-ND4L ZNF385D WDR35 SLC24A4 P4HA2 RGMB FAM120A GNAS SLC15A2 NR2F1 BEX1 KAT2B ATP5PD PRAG1 ELL2 ADGRB3 NT5DC1 TNS1 TMEM192 RAB9A MRPL33 MAGI1 HBG1 RPL32 CCDC50 L3MBTL2 NUP93 CACNA2D3 CHID1 HBB KMT2A ANKRD10 FBXW5 ODAD2 WWTR1 APCDD1 ERCC5 FAT1 GCLM NETO1 NGF VSTM2A SHROOM4 PHLPP2 ESRRG MPHOSPH10 HS3ST4 MT-ND4 MT-CO1 FBXL14 KLHL27 SMIM8 OFD1 NMNAT3 RMDN1 NUB1 RRP12 ABL1 PHKB PDIA6 XRN2 PSMC6 KCNMA1 TMEM65 METAP1D SMCHD1 DHX36 MT-CYB ABHD3 KHSRP CLDN11 TNRC18 B3GLCT CYCS NAA20 DYNC1LI2 THSD7B SLC7A11 POU6F2 RGMA RPL10 PNRC1 GRIK3 MT-ND1 CHD6 COMT UTP20 GRAMD1C RAP2A EIF4EBP2 SYAP1 THBS4 FARP1 MT-CO3 ZFHX4 RAPGEF5 CHGA GPM6B B3GAT1 NTPCR ARHGAP10 CDK19 RLIG1 RPS29 CDH22 CNEP1R1 NMBR NFIX SGCD WDR41 RCAN1 AAK1 SETX FERRY3 ZNF692 GPC6 TNS3 SPOP RIPK2 PSMA3 RPL41 BACE1 FGF17 FOS DAPK1 TASP1 PLEKHH2 DBNDD2 BTBD8 SATB1 ZNF518B ZNF124 ACO1 LRRC8A LHX6 RB1CC1 DECR1 CTNND2 FUT8 HCRTR2 ADAT1 PRDM5 PTP4A1 KANSL3 ACSM3 VGLL4 CABIN1 MAP4K5 ORAI2 NACA CHSY3 SLC25A23 ITGBL1 TMCC1 SH3RF3 RPL8 SEC62 METTL24 NAALADL2 BCAS4 SLC26A4 KIF3B NUDT12 ZNF771 LRTM1 RPL28 MANBAL TTYH1 AP2A2 FNBP1L KAT14 AIDA RACGAP1 SIRT2 HPS5 MRPL3 HOOK2 CARMIL1 ACBD6 CCDC28A ZNF555 CPLX1 FXYD7 SMAP2 ZKSCAN7 MAGI2 ASIC4 NIPSNAP3A DCAF16 EIF2AK4 RNF144B PXK UBR4 SNRPB2 SLC7A5 ATG16L2 STIM2 MGAT4A CORT PLA2G4B RAD23A ABLIM3 MGAT5 LIN7C AK9 FBLIM1 FIP1L1 RUNX1T1 CTNNAL1 EIF3K ANKRD30B FOXP2 TIMM17A
Column: 41586_2023_6981_MOESM8_ESM.xlsx-QLF-gene

Genes (503): VBP1 CHD9 MT-ND1 RPL37 AP1S1 CACNA1B EIF3K NDUFC2 NTS GRIN3A ZNF385B SGCZ COPS9 BNIP3 NTRK3 ATP6V1G1 CNTNAP2 CYP51A1 OSBPL3 TPI1 EFCAB13 GAS2L3 LIPI SEMA5B PKN2 RBFOX1 CCDC88A ELF2 GABRG2 GALNTL6 GPCPD1 PRDX5 BEX3 SELENOH RPS27 PPP2R2C CDH13 BANF1 KCND2 GABBR2 SYNE1 DAB1 ACTG1 RPS3A MEX3A CCT6A PEG3 DTNA FGD3 CHRM3 CDC42 SLC4A10 SUMO1 RPLP2 NRG3 RPL10A CDK19 CLIC4 NME2 UQCRQ P4HA3 KIAA1328 CACNA1A TIA1 FRRS1L H1-0 RCN2 RPS16 SOX4 AGBL4 ATOX1 GRIK1 PDZRN3 SLIRP RPL9 ZNF704 SV2A NAV2 MTF2 TUT4 CTBP2 DDT MARCKSL1 AUTS2 ST7 KRTCAP2 INPP4B RPL6 HMGN3 OSBPL6 CFL1 AMPH RPS3 TMEM123 MGAT4C ST6GAL1 SOD1 RPLP1 TMSB15A KHDRBS2 ENO1 HCN1 HBG2 NEBL OXR1 SLIT2 GABRB2 NHP2 SERPINI1 AFDN OGA SYN2 ARHGAP21 SMARCC1 IL1RAPL1 ADCY2 CIAO2B TMEM131L MTUS2 COXFA4 PRKN NDUFB7 MT-CO1 EIF1B VPS28 RAB3C PDE8B CC2D2B TTYH1 ZC2HC1A MOB3B MYL12B MT-ND4 COPE SPOCK3 RAN RPS9 PLCB1 RPS26 TMEM132D FHIT KCNC2 PPIA SLC25A3 TBL1XR1 KCTD8 FXR1 FAIM2 VAMP2 PAK2 MT-CO2 DCLK2 VIM UBXN2A NDUFAB1 DLX5 C18orf32 NDUFA2 FILIP1L PGAP1 BLOC1S1 MT3 PRMT2 RPP21 NDUFB3 RASGRF2 PPM1H RHOA ZNF254 NETO1 MT-CO3 DPYSL3 KSR2 PPP2R2B KCNIP4 RABAC1 PCLO NALCN NDUFA3 KCNMA1 LRP1B SNX3 HMGN1 EIF4A1 NDUFV2 SENP7 GSTM3 DOCK3 BBS9 RFTN2 VWC2 KCNH8 ASTN2 KAZN NDRG4 TUBB2A SCN1A HDAC2 DYNLL1 NDUFB2 ATP5PF RPL35A RPS14 KDM5B SRGAP1 UBC SYNE2 RAB8B ABLIM1 PPA1 NEGR1 LIMCH1 UNC80 AKAP9 ATP8A2 LRRC4C CHSY3 NDUFB1 NME1 LAMTOR4 EDF1 SLC24A3 KLHL7 MACROD2 GRIN2B KIF2A HNRNPA1 GABARAP ARHGAP26 MTPN KLF7 MIF GABRA4 RDX PIGC NXN ZNF385D SAMD12 KCNH1 CHMP2A SPATS2 H1-4 RPL23A ARFGEF3 FGF12 KMT2E GRM3 RPL7 PTPRM TCF4 C1QTNF4 NDUFA13 KDM1A ATP1A3 HECW2 NDUFA7 COPS6 MT-CYB RPS28 SSH2 IL7 SOX11 EEF1A1 ZC4H2 JPT1 KCTD16 LSM3 IGF1R RPL3 ANKRD30BL NCALD PDIA6 MARCKS RPL30 RPL21 MTCL3 SPTBN4 ATP5MJ H2AC6 ATP5ME SYBU MRPS24 RPS15A OPCML ADGRL2 RCAN2 PKP4 HNRNPR TPT1 CAMK2B MICAL2 KCNQ5 RPL17 PRNP PHF21B ATP1B1 CHD7 PTPRG MAST4 SLC60A2 PCMT1 SIK3 RERE WDR83OS USP3 RPL41 RPL26 LRRTM4 TTC9B MAP4K4 TBCA DCX AP2S1 EZH2 ATP5PD RPS29 GRIK2 THY1 MZT2B VDAC3 NNAT TUBB2B HIVEP2 ARHGAP44 ZSWIM5 ZNF532 XPO1 MTSS1 SLC24A2 RPS19 FTH1 ZNF69 PTCHD4 EML6 MCTP1 NICOL1 EPC1 RPL13A UNC5C ACSM6 CST3 RPS18 NTRK2 EPHA5 NDUFA11 ELOB RAPGEF4 MT-ATP6 COX6A1 NEK10 COX4I1 GPR158 LRCH2 ERP29 SYT16 GRIN1 DSCAML1 FNBP1L RFX4 EID1 TBCB PABPC1 KIAA1217 H4C3 RAC1 AHI1 RPS10 ZMAT4 COX6B1 CLASP1 NHSL1 SNAP25 DYNC1I1 SLC25A5 ACSL6 ELMO1 RYR2 PRKCE HMGN2 MT-ND2 ABTB3 EIF4G3 RPS13 RPLP0 QKI MYO6 POLR2J DNM1 GRM5 RPS11 PREPL RPS24 DPP6 UQCR10 TMEM258 SLAIN1 XKR4 SPOCK2 CTNNA1 MT-ND3 FGF14 SLC2A13 CTNND1 RNF157 H1-3 CEP170 ZHX2 GABRB1 RPL24 NEDD4L HSPA12A IDS SLCO3A1 PDE5A CRACD MYO16 CNTN1 ARID2 STRADB RPS6 SOX2 SSBP2 RPL23 TMEM117 CCT5 NDUFB8 SHOC1 CADM2 CECR2 PSMD8 RPS27A CACNA1D BRK1 POU3F3 DLGAP2 RPL18A SYNPR DDAH2 PHPT1 CSMD1 VCAN CNTN4 SCN2A NDUFC1 TARBP1 LDHA ATP2B2 GAS7 RANBP1 MAP1B NSF DNAJC6 CLTA CDH18 PCDH7 IGF2BP2 LONRF2 ARHGAP20 CPE TET1 H3-3B MAP7 TUBA1A TUBA1B RGS7 UQCR11 NLGN1 TMA7 ENC1 RPL34 BTG1 TMEM132B H3-3A CDH9 PALM2AKAP2 HS6ST3 IL17RD FRMPD4 PHF6 ASIC2 SPP1 ARL17A GABRA1 CDK17 NALF1 SPDYE3 TKT TENM3 MT-ND5 MAN1A2 DOCK7 BAZ2B GABARAPL2 VSNL1 UFC1 ARRDC3 PRDX2 MYRIP SLC3A2 AIG1 ASXL3 FBXL17 RNF130
Column: 41586_2023_6981_MOESM9_ESM.xlsx-Sheet1-gene

Genes (735): RARS2 SPRED1 CHST11 CTNNA3 SYNDIG1 SNX7 UBXN4 SQSTM1 SLC9A7 PDZRN3 CNTLN NR2F1 IL1RAP PMEPA1 FBXL7 APBA2 FGF12 GAS7 CDH20 BICRAL SLC7A14 ABR PREX2 DOCK4 PDGFRA MKX DIP2B ENTPD4 TAGLN3 NXPH1 DNAH14 KCNH7 LIFR SNX3 PPM1H TSC22D1 DLGAP2 PEG3 SPATS2L CACNA2D1 LYRM2 GLCCI1 HUNK RGS12 NAA50 NT5DC1 EXOSC10 GALNTL6 TOP6BL PCDH10 NIPSNAP2 EPHA6 FNIP2 MPPED1 UGGT2 SIPA1L1 NDNF CXCL14 HS3ST5 TOX LRRTM3 COL5A2 CHCHD6 BMP6 KCNIP1 INVS KCNT2 NYAP2 CHGA ARL17A LARGE1 SERPINE2 AGBL4 FRMD4B SCN3B DOCK10 TRPC3 UBE2E3 LIMCH1 KCTD8 SLC24A2 FARP1 CHRD CELF2 SLC8A1 ARX CD47 TRERF1 ST6GALNAC3 PLD3 KCNT1 MARCHF1 CPNE8 TACR1 PTPRE CGGBP1 PGM2L1 MYRFL SH3KBP1 EFNA5 PLD5 RTN3 NFIB AFAP1 SLC22A23 HECTD4 CPEB2 FANCL PTPRB SLC24A3 PHLPP1 C8orf34 PDZD2 CALY RBMS3 NKAIN2 SORBS2 CHRNA7 ENOX1 CACNA1C THRB CD99L2 NLGN4X CALD1 ROBO1 CYFIP2 JAM2 GOLIM4 MYT1L GRM7 HIVEP3 SERINC5 RAB11FIP2 ST3GAL5 NR3C2 UNC13C CLSTN2 CAP2 KCNQ3 MAP2K1 DRC8 SPART ST8SIA4 NFASC RUNX2 PTPN13 KIRREL3 PDE3A SYN3 KCNAB1 XKR4 SGCZ DAAM1 NEBL NRG1 SSX2IP DDR2 SNCA GLIS3 SPHKAP TMX4 ZBTB1 RELN TAPT1 ORC2 NRG3 HLF RAB3IP SLC39A10 ST6GALNAC5 GREB1 FSTL5 PXK OPCML TLK1 TMTC2 POU2F1 UNC5C PDE8B PRELID2 ANKH CHSY3 MAGI2 KSR1 SVOP SAT1 BCL11A IL1RAPL1 SLC2A13 PCLO MAP3K13 EPHA3 CDHR3 ASAP1 NCAM2 KCTD16 MACROD2 TRPM3 ETV1 PDE4B DMD UNC13A IL1RAPL2 MAP3K5 FHIT CHN1 GRIN3A GRIK2 PHACTR1 GRIA3 DTNA LAMA3 SGMS1 SANBR CNTN5 CEP112 ALK AJAP1 ATP2B1 SND1 ADRA1A KIRREL1 FSD1L COL25A1 CACNA1E EPB41L3 GAREM1 NDRG4 FMNL2 MAPK10 REPS1 PTPRO RAB3C SLIT2 ADK ELAVL4 ALCAM AP3S1 CBL SLC43A2 KLHL29 SYT1 NR3C1 CNTN4 GABBR1 SPOCK3 ZNF804A PEX5L HSPA5 SYT17 MAP4K4 CHML SEZ6L ANK3 ZEB2 CSMD2 LYPD6B REEP5 CC2D2A TUBB2B AFF2 NKAIN3 KHDRBS3 ARMC2 FRY GDA EEPD1 PCDH15 SESN3 ZNF385D VAT1L DGKD CASK TAFA2 C1orf21 SARAF SACS TMEM65 CCNH TTC8 CRIM1 CUX1 BAZ2B ERBB4 BACH2 TMEM232 BEX1 RAPGEF2 DCLK1 ZNF675 GRIN2A MAGI3 SDK1 CRACD WDR17 ADAM22 PLXNA2 HIPK1 NMNAT3 UBA6 SAMD12 NIPAL3 RIN2 RGS6 CDC42BPA CXXC4 SSH1 SPECC1 FUT9 CALM3 RDX CBLB APLP1 CSGALNACT1 SCN3A SFRP1 MAP1B MAP3K4 OXR1 SEC14L1 HPCAL1 GRID2 FHOD3 GALNT2 PCBP3 OSTM1 CDH9 PDE7B MBP GUCY1B1 USP3 HIP1 HDAC9 GREB1L ROBO2 CNR1 PTPRG DIAPH2 TAF2 NOL4 UPF3B RASA1 JARID2 GABRB1 LIN7A EPHB6 KCNN2 PCSK2 NCKAP5 GABPB2 PDS5B SLC20A2 ADD3 PBX1 LPP FRMPD4 VCAN DOK6 NDFIP1 ARHGAP26 NTRK3 PTPRR THSD7B ANKRD55 SERTM1 GLS ENTPD3 ASAP2 ZBTB16 ATP13A3 CXADR UBASH3B TIMP3 DLX1 SYN2 CSMD3 PID1 SST SIPA1L2 SAMD4A FAM13C TOX2 IGF1 SEMA6A SLC13A3 EXOC6 CACNG3 PAG1 LRCH1 TTC39C WWC1 FILIP1L PLCB1 RGL1 ASIC2 KIAA0825 GRIN2B RFX4 NXPH2 MICAL2 DISC1 TNR ITM2C CTIF NCOA1 CHL1 RAB27B NLGN1 SCN1A RAPGEF6 TPK1 USP31 NR2F2 MBD2 SLC35F3 PPP1R2 VSTM2L TMEM132D ZNF536 CNTNAP2 ADGRL2 CYTH1 FHL1 CEP126 ITGA9 DGKI CAB39L CACNA1A CCP110 JAK1 CADM1 ATP6V0E2 ARL15 LINGO2 SORCS3 CORO2B CADM2 RPS6KA2 ST8SIA5 NTM ZFP14 HAPLN1 TPD52L1 FAT1 PKP2 ASXL3 CSPP1 PLXNC1 NTN4 RAP1A ASTN2 MAST4 POU3F3 CD200 ATRNL1 PPFIBP1 IGSF11 PRKG2 NALF1 PHYHIPL NETO2 CDH10 THSD7A AP2A2 NEGR1 LRRFIP2 LRRC3B NRIP3 ATP11C CPE OSBPL3 CMSS1 RASGRF2 SLC4A4 ESRRG CDH18 TBC1D4 PIP4K2A COLQ GAP43 SVIL CCK ZFAND3 TIAM2 DLGAP1 HS6ST3 ZDHHC14 PLPPR4 PRMT8 ELAPOR2 GALNT18 GRIK4 MARCHF3 MMP24 AGAP1 RARB CLVS2 LUZP2 TIAM1 CACNA1B PRR16 TAB2 OSBPL8 URI1 KCTD1 INPP4B UBR5 ARHGAP32 PCDH17 DSCAM ZDBF2 BRI3BP BRINP2 JUND PTCHD4 OPHN1 EPB41L4B RABGAP1L RAP1GDS1 CNRIP1 COL21A1 PPP2R2C NBEA COXFA4 NUP93 ARFGEF3 SH3BGRL CDK14 LRRN1 BAALC NFIA LYPD6 CALN1 MMD2 CDH4 NPAS3 NECAB1 CNTRL PDK3 RBFOX1 CNTNAP5 CHRM3 TNIK MYRIP LRFN5 SNTG1 PTPN2 LMO3 PARP8 TBC1D23 ARL6IP1 ABHD18 ERC2 FRMD4A ASTN1 KCND3 SLC44A5 SBF2 PRKCE ADAMTSL3 SERPINI1 DOK5 ABCA5 GRIN2D GPR137C SPOCK2 FMN2 SYNPR PLCXD3 RGS7 ADCY8 SCD5 EDIL3 SLC6A1 CPLX3 SHISA6 DNAH6 PALM2AKAP2 ZBTB20 MIPOL1 FAM135B SHISA9 MAP1A PDE3B PRICKLE1 SCN2A EPHB2 BCKDHB SPOPL PLPPR1 DCBLD2 ATP8A2 ZNF618 RNF150 GRM8 EYA4 TMEM132C OSBPL9 SH3RF3 CACNB2 ANKFN1 NECTIN3 APLP2 KIF3A NRIP1 PUDP UNC5D LINC02798 MGAT4C LRRN3 PDE8A MB21D2 MTSS1 TMEM59L PURG HPSE2 SCLT1 BRINP1 CRTC3 CLCN3 FGD4 TULP4 GRK3 PDP1 HECW1 MCC PACSIN2 BMPER PTPN11 FRMPD1 FRAS1 FBXL2 ST3GAL1 OSBPL6 TUSC3 DPP6 OTUD7B FEZ2 WWP1 WSCD2 ST6GAL2 VPS45 RYR2 TOX3 YTHDC2 TRIM36 CBLN4 COL4A2 MCTP1 LAPTM4B HTR1E ARID1B KIF26B MTUS2 DOCK9 PRKCA RGMB KIT LRRTM4 CAMK4 PIK3R1 ZMAT4 GPR161 AOPEP TENM4 CCDC144A PCSK5 FUT8 AEBP2 VWC2 DNM3 TMEM131L TIMP2 ABTB3 MTR DAB1 CAMK2N1 NAV3 KCNB2 CACNA2D3 NCAN PCDH9 SPCS3 DNM2 FAM174A GPM6A CDKL2 STMN2 NCAM1 KITLG EFR3B FREM1 TSPAN13 FRRS1L GRID1 CFAP161 CRADD NTNG1 VSNL1 CDH13 NT5C2 COBL KAZN MCF2L2 SEPTIN7 LDB2 HECW2 SCG2 KCNC1 SNCB KCNMA1 GLRA2 SCAI SCUBE2 QTMAN FGF13 GALNT17 CCDC88A LRP12 MAGI1 LRP1B PPP2R2B KCNH1 TUBA1A ZFYVE16 PPP2R3A GNG4 PLEKHO1 HIVEP1 RIMS2 GPR155 CDC5L ARHGAP42 WWOX GALNT7
Column: 41586_2023_6981_MOESM10_ESM.xlsx-QLF-gene

Paper: PMC10901738
